Paper: PMC3747096
Gene lists read by software from the paper's tables and supplementary files (Rummagene). Names were converted to human gene symbols, whatever the organism studied; row order is not kept.

Column: pone.0072447.pdf-0-Gene; pone.0072447.nxml--Unnamed_0
Caption: eyes from all experimental groups. The mouse specific primer sequences used are listed in **Table 1**  Primer sequences of genes analyzed by qRT-PCRPLATMMP-2MMP-9MMP-13PAI-118S
Genes (5): PLAT, MMP2, MMP9, MMP13, SERPINE1
